Source: Rummagene, which extracts columns of genes from supplementary tables. Genes are given as human symbols even where the study used another organism, and not in the table's order.

Genes (8): IL6, CCL2, CCL5, IL13, IL5, IL4, IL17A, IL10
Column: 1479-5876-7-35.nxml--Unnamed_0
Caption: a preferential cytokine profile was evident after CTLA4 blockade in patients. Levels of IL1-β, IL-**2**  Cytokine levels in plasma of patient GA18IL-4IL-5IL-6IL-10IL-13IL-17TNF-αINF-γMCP-1RANTES

Paper: PMC2697137
